Paper: PMC12840229
Source: Rummagene, which extracts columns of genes from supplementary tables. Genes are given as human symbols even where the study used another organism, and not in the table's order.

Column: cimb-48-00085.nxml-Table_2-Gene_Mutation
Genes (10): ALK, ARID1A, ATM, EP300, FGFR4, KMT2C, MTOR, NOTCH1, TERT, TP53

Column: cimb-48-00085.nxml-Table_3-Unnamed_0
Genes (8): CDKN2A, CDKN2B, ELF3, ERG, FAT1, ICOSLG, PTEN, U2AF1

Column: cimb-48-00085.nxml-Table_5-Gene_Chi-Squared
Genes (9): AKAP9, ANKRD11, FLI1, KDM2B, KMT2C, MAGED1, MKI67, PCLO, TRAF5
